Paper: PMC7544662
Source: Rummagene, which extracts columns of genes from supplementary tables. Genes are given as human symbols even where the study used another organism, and not in the table's order.

Column: v1.xml-Table_1-Mus_musculus_Gene
Genes (7): ADORA1, DRD1, DRD2, DRD3, DRD4, DRD5, GAPDH
